Paper: PMC7385587
Source: Rummagene, which extracts columns of genes from supplementary tables. Genes are given as human symbols even where the study used another organism, and not in the table's order.

Column: bsr-40-bsr20194429.nxml--Gene_symbol
Caption: Cycle 20 (CDC20), Microtubule Nucleation Factor (TPX2) and Cell Division Cycle Associated 8 (CDCA8) (**Table 2**)  Top five hub genes with the highest degree of connectivityCDK1UBE2CCDC20TPX2CDCA8
Genes (5): CDC20, CDCA8, CDK1, TPX2, UBE2C
